Paper: PMC11839496
Gene lists read by software from the paper's tables and supplementary files (Rummagene). Names were converted to human gene symbols, whatever the organism studied; row order is not kept.

Column: zgfazz-27-12-919.nxml-表_3-Gene_symbol
Genes (24): BMS1, DDX17, DDX31, DDX51, DNTTIP2, GNL3L, KRR1, LSG1, NAT10, NLE1, NOP9, PNO1, POLR1A, RBM28, RBM34, RCL1, RPF2, RRP15, RRP8, RSL24D1, SURF6, UTP23, UTP6, WDR12
